Gene lists read by software from the paper's tables and supplementary files (Rummagene). Names were converted to human gene symbols, whatever the organism studied; row order is not kept.

Genes (15): DDR2, DMRT2, DNMT3A, FOXM1, FOXP1, GLI1, GLI2, HMGB1, ID3, NOL4L, NOTCH1, PHF20, PLK4, SIRT1, TJP1
Column: fgene-12-820936.nxml--Related_genes
Caption: Many circRNAs are aberrantly expressed in pediatric malignant solid tumors and regulate tumor development.(**Table 1**)  Functional characterization of circular RNAs in pediatric malignant soild tumorSIRT1GLI2IGF-PI3K-AktEWSR1/MAZNOL4LGLI1PHF20PLK4DMRT2DNMT3ATJP1p-AKT and pRb/RbAKT-related pathwaysDDR2APC and Wnt/β-cateninNOTCH1HMGB1FOXP1HMGA1/Wnt signalingID3SKA3 and DTLFOXM1C22orf46

Paper: PMC8804321
